Paper: PMC11711067
Gene lists read by software from the paper's tables and supplementary files (Rummagene). Names were converted to human gene symbols, whatever the organism studied; row order is not kept.

Column: GGI-25-82.nxml-Table_2-Unnamed_0
Genes (5): C2, C3, C4A, C5, C6
